Paper: PMC10645672
Gene lists read by software from the paper's tables and supplementary files (Rummagene). Names were converted to human gene symbols, whatever the organism studied; row order is not kept.

Column: 432_2023_5423_MOESM2_ESM.xlsx-Sheet1-Supplementary_Table_1_520_ferroptosis-related_genes_retrieved_from_publications
Caption: Supplementary file2 (XLSX 14 KB)
Genes (98): ANK1, BSG, ALDH1L1, BCAM, EPB42, ACKR1, ASNS, DCUN1D1, E2F2, GDE1, ALDH6A1, BNIP3L, FOXJ2, HDGF, GYPB, EIF2AK1, EPB41, FBXO9, AGPAT4, BACH1, FBXO7, ATG4A, BTRC, AQP3, CCDC28A, ENDOD1, CTSE, ACSL6, BLVRA, CAT, FBXO34, CTSB, HBD, KEL, BLVRB, ALAD, BPGM, CAST, ICAM4, CPOX, DCAF11, ABCG2, GATA1, CLCN3, CA1, GMPS, DCAF10, GCLM, CDC27, EPOR, CLIC2, ACP5, GYPC, H1-0, ADD2, ARHGEF12, KAT2B, CTNS, AHSP, ERMAP, CDR2, ARL2BP, ELL2, HAGH, BTG2, CA2, C3, DAAM1, BMP2K, GLRX5, ABCB6, FOXO3, EZH1, IGSF3, HMBS, HEBP1, GYPE, CIRSR, ATP6V0A1, FECH, GAPVD1, H4C3, KDM7A, GCLC, HBZ, DMTN, FN3K, ALAS2, HBQ1, HTRA2, HTATIP2, HBB, ISCA1, GYPA, FTCD, CCND3, ADD1, ADIPOR1

Column: 432_2023_5423_MOESM2_ESM.xlsx-Sheet1-Unnamed_1
Caption: Supplementary file2 (XLSX 14 KB)
Genes (100): PC, MARK3, TFRC, RHCE, PIGQ, NEK7, TSPAN5, MINPP1, OPTN, SMOX, LAMP2, KLF1, MBOAT2, SLC66A2, USP15, SLC11A2, SIDT2, PRDX2, MYL4, PGLS, UROD, MFHAS1, SLC6A9, TRIM58, PSMD9, UROS, SLC4A1, MARCHF8, LRP10, RANBP10, NCOA4, PPOX, TMEM9B, RBM5, SNCA, TOP1, TMCC2, SLC25A37, PPP2R5B, RCL1, RNF19A, MGST3, RHAG, SLC7A11, UCP2, TFDP2, SLC10A3, RAP1GAP, RIOK3, KHNYN, VEZF1, XK, RAD23A, MKRN1, MARCHF2, TNRC6B, PDZK1IP1, PICALM, MPP1, P4HA2, SDCBP, SELENBP1, MOCOS, TNS1, YPEL5, OSBP2, LPIN2, UBAC1, TRIM10, SPTB, SEC14L1, TRAK2, SLC6A8, NARF, KLF3, NUDT4, SPTA1, NFE2, SLC25A38, NR3C1, SLC30A1, MAP2K3, XPO7, TCEA1, NNT, RHD, TYR, TSPO2, NFE2L1, TAL1, MOSPD1, RNF123, RBM38, SYNJ1, SLC30A10, TENT5C, MXI1, SLC22A4, LMO2, SLC2A1

Column: 432_2023_5423_MOESM2_ESM.xlsx-Sheet1-Unnamed_2
Caption: Supplementary file2 (XLSX 14 KB)
Genes (98): ISCU, TF, AMBP, RAB11B, ATP6V1G1, SLC46A1, CYB561A3, TTYH1, HEPH, UGT1A1, ACO1, B2M, LCN2, STEAP3, BOLA2B, HMOX2, IREB2, ATP6AP1, DNM2, ARHGAP1, UGT1A4, ERFE, SLC22A17, CP, VMA22, FLVCR1, NDFIP1, HEPHL1, CYB561, BDH2, SMAD4, GLRX3, FXN, TMPRSS6, SFXN1, FTMT, COX15, SLC48A1, HPX, SCARA5, ATP6V1A, HFE, LTF, STEAP4, ABCC5, CFAP276, FTH1, LMTK2, IFNG, FTHL17, SLC40A1, TTC7A, SLC11A1, HIF1A, REP15, NECTIN1, TFR2, CYBRD1, ALAS1, HMOX1, PGRMC1, SRI, NUBP1, HJV, SLC25A28, IBA57, COX10, ATP5IF1, SLC39A14, GDF2, FRRS1, BTBD9, ATP13A2, VMA12, TMEM14C, ABCB7, TSPO, HRG, BMP6, MMGT1, MELTF, BOLA2, HAMP, FLVCR2, ASIC3, SLC39A8, MCOLN1, SRRD, PGRMC2, STEAP2, FTL, SOD1, ATP6V0D1, ATP6V0A2, CLTC, MYC, ATP7A, SLC25A39

Column: 432_2023_5423_MOESM2_ESM.xlsx-Sheet1-Unnamed_3
Caption: Supplementary file2 (XLSX 14 KB)
Genes (98): CDO1, CYP2W1, ALOX12B, HIF1AN, CYP3A5, CYP2C9, CYP4B1, FA2H, ISCA2, ETHE1, CYP26A1, ALOXE3, CYP7A1, CYP8B1, CYP2D6, CYP4A11, ALOX15, CYP4F12, CYP4X1, CYP2E1, CYP51A1, ALOX5, ALKBH8, EGLN3, CYP4A22, CYP11B2, CYP1A2, CYP2F1, JMJD6, CYP3A43, CYP2B6, EPAS1, CYP11B1, CYP4F3, EGLN2, ALOX15B, CYP21A2, EGLN1, CYP2C8, CYP27A1, CYP2A13, CYP7B1, BBOX1, CYP17A1, CYP27C1, CYP27B1, ACO2, HYAL2, CYP46A1, CYP2A6, DOHH, CYP2C18, CYP4F11, ALKBH2, SOD2, CYP20A1, CYP1A1, DNAJC24, FDX1, AGMO, CALR, HBA1, CYP2J2, CYP19A1, HAAO, STEAP1, HBA2, CYP2A7, FBXL5, ALOX12, CYP2D7, AOX1, CYP2C19, CYGB, FAXDC2, CYP39A1, CYP26C1, CYP4F22, ADI1, CYP4V2, CYP1B1, ALKBH3, CYP3A7, CYP4F2, CYP3A4, CYP24A1, CYP4Z1, CYP2S1, CYP4F8, CYP2U1, FTO, ABCE1, CYP2R1, CYP26B1, CYP11A1, CH25H, NEO1, ALKBH1

Column: 432_2023_5423_MOESM2_ESM.xlsx-Sheet1-Unnamed_4
Caption: Supplementary file2 (XLSX 14 KB)
Genes (99): NDUFS1, TYW1, DNA2, TFAP2A, AIFM3, CISD3, ERCC2, TYW1B, P4HTM, EXO5, RRM2, OGFOD2, OGFOD1, MUTYH, TMLHE, TFF1, MOCS1, NTHL1, NFU1, NDUFV2, UQCRFS1, ABAT, P4HA1, BCL2, CCND1, DDX11, KDM3A, MSMO1, POLD1, GLRX2, MT2A, PAH, PLOD3, LIAS, CIAO3, RTEL1, REV3L, NDUFS2, POLE, MAP1LC3A, NUBP2, PPEF2, ATP6V0B, ATP6V0C, TPH2, RSAD1, SLC6A3, ATG5, CDKAL1, P3H2, P4HA3, PPEF1, RFESD, XDH, NDUFV1, DRD2, BRIP1, FDX2, PPAT, PLOD1, ATP6V0D2, PDX1, ETFDH, PLOD2, PHF8, BECN1, TH, PHYH, G6PD, TET1, OGFOD3, SDHB, P3H1, RSAD2, CISD2, ATP6V0E2, NDUFS8, MIOX, TPH1, DPYD, PHF2, CDK5RAP1, TET2, TYW5, P3H3, RIOX1, NUBPL, SCD, PRIM2, SCD5, PTGIS, ATP6V0E1, SC5D, ELP3, CIAPIN1, CISD1, TBXAS1, ATP6V0A4, NDUFS7

Column: 432_2023_5423_MOESM2_ESM.xlsx-Sheet1-Unnamed_5
Caption: Supplementary file2 (XLSX 14 KB)
Genes (20): TCIRG1, ATP6V1G2, RPS27A, ATP6V1C2, ATP6V1E1, ATP6V1B2, ATP6V1G3, NEDD8, ATP6V1B1, ATP6V1E2, UBB, ATP6V1F, CAND1, ATP6V1D, SKP1, ATP6V1C1, UBC, CUL1, UBA52, ATP6V1H

Column: 432_2023_5423_MOESM5_ESM.xlsx-Sheet1-Unnamed_1; 432_2023_Article_5423.nxml--Gene
Caption: Supplementary file5 (XLSX 9 KB)
Genes (5): SLC40A1, PRAME, APOOL, BCL2, TFF1

Column: 432_2023_5423_MOESM3_ESM.xlsx-Sheet1-Supplementary_Table_2_Differentially_expressed_ferroptosis-related_genes_between_C3_and_C4
Caption: Supplementary file3 (XLSX 223 KB)
Genes (1792): THBS4, HCFC1R1, UQCRQ, AGT, EXD3, BUB1, CLCA2, SMARCC1, CAVIN3, NDUFS6, H4C8, FOSB, SON, S100A16, EVA1C, RPS6KA4, ADAMTS1, OTUD6B, PBK, ZFR, SMIM1, UBXN11, LZTS2, SLC49A3, ESRP1, NEK4, YBX3, SHROOM1, FGD3, CFB, BRI3BP, AK5, HECTD1, NUFIP2, KIF23, MRPL12, LY6E, KIF5B, MARCHF6, CD79B, SMC2, CCM2, S100B, FDCSP, RPS11, CDH3, ARHGAP5, NOL11, CCN2, PRLR, PLA2G2C, P3H3, GGT6, CHRDL1, IL18, FNDC4, NDUFA3, DPT, CHI3L2, EEIG2, RRAS, OLFM4, BBX, NR1D2, HELZ, KIT, CD247, TMEM238, ZNF28, PPP1R14B, PDZK1IP1, CLDN11, LGALS9, RARRES2, RPL11, KIF2A, TWIST2, PRRC2B, IGFALS, SYTL1, LMOD1, ZNHIT2, CGN, LAPTM5, LGALS1, CDC37, GIMAP1, PTGIS, NFKBIB, SMC1A, KPNA2, RILP, ITGB4, PLS1, HSPH1, HYI, PDLIM1, GPR153, DTL, SBSPON, ZC3H12A, CXCL17, ASCL2, SRP72, STT3B, CTSH, CHLSN, SPOCK2, VAMP1, RETREG1, ERMP1, RGS1, KRT14, SRPK2, SOWAHA, CYP4F22, FOXI1, SCAMP1, SRPX, SIPA1, SMIM22, PRKDC, PPFIA1, ANG, PIK3C2A, BCL3, S1PR1, PRKAR1A, HCAR1, LIF, OXR1, KLK10, ZNF205, MT2A, H3C10, RASSF7, TRIQK, SEPTIN1, KRT5, CASP4, ANKIB1, APBB2, RAB11B, D2HGDH, CD74, CLEC10A, SLC7A1, HMGCS2, ZNF24, SEC14L2, GNLY, NETO2, METRN, MED1, GGT5, FES, GPX3, TMED7, CDO1, STEAP3, THOC6, IL2RG, FAM234B, SNX10, LOC102723407, ZNF692, PRR11, HLA-DRA, KAT7, ZNHIT1, TAOK1, TYMP, BPNT2, CYP21A2, MIF, RSF1, C5orf24, WDR18, UBR3, STX4, DDX21, TAF2, SPAG5, SLC25A37, NPM3, NXN, HDGFL3, APOOL, AGL, RASD1, SPSB2, SLC28A3, CILP, CITED4, MEGF6, RPS16, IL11RA, MTCL2, TGFB1, PLD4, AP2B1, FANK1, FSTL3, SYDE2, CES1, KRT15, BCL7C, PCSK1, SH3BGRL3, MED13L, PRR5, TRIM29, SEC24C, MRPL54, METTL26, PHKA1, CST3, AIF1, MSI1, BBOX1, CDS1, TPX2, PCSK4, HSPB6, BLTP1, MZT2A, ALKBH7, ARVCF, HLA-DQB2, DEF6, MRC2, IPO7, CDC42EP1, MTLN, GFPT1, CD79A, CCL28, RFXANK, FBXW11, IGF1R, VTCN1, IFITM10, MT-ND4L, SCPEP1, MCRIP2, DNAJC4, LPL, RPS9, PPP1R14A, HLA-DOB, SRGAP1, RELL1, ACLY, PCYOX1, EHD1, AZIN1, NNMT, KAT6A, MCTS2, CD7, NTHL1, SYT8, HOXA5, CLIP1, ZBTB7C, ECSCR, MTNAP1, ETFB, CXCL12, STEAP1, FZD6, PLAAT4, SLC1A2, LARP4, IL4R, CREB3L1, NPC2, STING1, LST1, MIA, PRADC1, GAS6, ATRX, TMEM68, FNIP1, RBL2, RCN3, HMMR, EVA1B, SPINK8, CD3D, SYTL5, FBXO11, DGKE, C1QB, ARID5A, LAMTOR4, EGR1, GADD45B, DECR2, LYPLA1, YTHDF3, CD82, CCNT1, PIK3CD, CH25H, ZNF385A, GRAMD2A, G3BP2, HBB, CLEC11A, C19orf53, TRIM37, ANGPTL4, KIF11, ADIPOR2, KCNN4, BICDL2, FOXM1, TSPAN15, SERTAD1, CCDC159, TRABD, ACBD5, ARMC1, SYTL2, BST2, CYGB, PPAN, RABAC1, CCDC12, CPXM1, CDC42BPA, CACNA1H, SMTN, JDP2, CLIC3, STAC2, WNK1, TRAPPC6A, VSIG2, KPTN, SGSM3, RASEF, KLF2, TOP2A, MAB21L4, GRP, C7, NCOA4, LTBP4, TMSB4X, RIMS4, NUDT18, HEATR6, ZYX, ARPC1B, POLR2J, NPDC1, VMO1, NFKBIE, ITPR1, APOBEC3C, TMEM204, C1R, ASRGL1, LTB, SNRNP70, EPS8L1, LRPPRC, ERBB4, MFAP3, RASGRP2, ARSA, RRAD, SAA1, HES4, HPX, GZMK, CD27, CD8A, COL18A1, ATP6V1A, LAPTM4B, CLCN3, ELOB, CD5, ENG, CCNE2, ADIPOQ, USP38, NFAT5, ARHGAP9, CRABP1, TPSAB1, RAB24, THRSP, ABHD17C, GSK3B, CAMSAP2, GPD2, FAXDC2, ADH1B, COXFA4L2, ZFP36, ABI3, SMCHD1, CLTC, SRM, FAM193B, SLC25A15, SLC7A2, ISG15, VSTM2L, CCL5, PWWP2B, SOX9, CHCHD10, SIX4, ZNF414, MEDAG, NMB, MICALL2, PEX11G, DUSP2, PARVG, DPY19L4, NUDT14, RPL31, AP1G1, ZFHX3, PANK3, MYBL1, CST7, CRISPLD2, CACNA2D2, NAT1, SCGB2A2, SHC2, PHGDH, SMARCA5, POLR2L, TNKS2, ARHGAP11A, PRELP, KLRB1, IFFO1, TMED2, CCDC107, DNPH1, GABRP, USP37, DDIT4, LCK, TNFRSF12A, USP13, COX7A1, G0S2, MFGE8, WNT11, H2BC21, ITFG1, LGALS2, TXNDC16, RPS8, CMTM7, PRAME, RAB20, SRGN, TBC1D10C, LAGE3, MZT2B, APOBR, CCL17, GSTP1, OCRL, NFKBIL1, HRCT1, ARPP19, GNA13, OAF, CLPSL1, CAPG, FITM2, ZNF664, MUC1, FMOD, RASIP1, HLA-DOA, MIB1, FAR1, RABEP2, ROMO1, STAG1, HSPA12B, HLA-C, SFN, RALGAPB, C1orf54, SERPINA1, NOMO2, SUZ12, FRS2, RGS14, RCAN1, MPG, GOLGB1, FBLN2, RC3H2, COX4I2, NUP58, MRPS21, CD69, SYNJ2, EBI3, OBP2B, CKAP2L, NECAP1, MRTFB, FCN2, CHGA, IARS1, WBP11, FAM89B, NNT, ITGA7, MTMR4, HPS3, B3GALNT1, RASL12, ENO2, EMP3, CLASRP, BNIPL, MAPK15, ARFGEF2, GPX1, BAZ2A, CCDC160, COL2A1, MCM4, SELENOI, AGPAT2, ZFX, HBA2, NUDT8, TGFB1I1, KIF20B, INAFM1, MMP2, CFD, RLIM, NR1H3, ZNF428, RPRD1A, HTRA1, HOXD9, CTSG, C6orf141, CEBPD, CCND1, GEM, TMEM120A, RRM2B, CCR7, GPIHBP1, ASPM, DLG5, FSIP1, ADAM33, TEAD2, MFAP2, GTF2I, MGP, RAB13, HSD11B1L, MEOX2, TNFRSF4, FEM1B, TRARG1, ST3GAL1, SIT1, ACADSB, COPS9, LY96, ID4, C1orf35, HFE, CDC34, LDLRAD3, AFF4, NBN, CD37, SAA2, CNOT1, NUDT22, ZNF770, ITM2A, HLA-F, ARRDC1, BCAS1, MT1M, CD48, PPP1R35, CRYAB, DDHD2, ATAD3B, PI16, FBXW5, MARCHF2, EDF1, VEZF1, LAD1, HUWE1, FPGS, AZGP1, MBTPS2, ACSL5, HLA-B, SCT, TENT5B, KAZALD1, SCGB2A1, ELOVL2, PSMD12, SCX, RAD50, ADAM9, GNPNAT1, CLDN15, TESC, HS6ST3, RPL13A, DCN, COMTD1, PDLIM7, BTG2, SLC39A6, LMAN1, DNAJC6, CALML3, RPL29, C1orf162, TULP4, CDYL2, NKX3-1, PLEKHS1, LRG1, BOC, TMC5, C2CD4B, SAMD11, CHD6, EFHD2, MYO1F, ALOX15B, SEC24A, ZNF148, FAM167B, CYP4F8, GIPC1, IL34, H2BC7, TOP1, ARHGAP32, TRIM44, CD52, TINAGL1, TRIP10, YJU2, EEF1A2, TFF3, PREPL, STX10, TIMP4, MACROH2A2, SLPI, JUNB, RPL28, NUDCD1, LRRN4CL, FABP4, SLC34A2, MRPL55, TCF7L1, APLP1, UBE2W, HAPLN3, LHFPL6, GAS1, CPEB4, CDC42EP5, SOCS3, CLSPN, PSMB9, DEFB1, RACGAP1, CD36, DDAH2, FKBP4, TST, TACSTD2, FANCI, PAICS, NIPBL, MZB1, NSF, TENT4B, CNFN, ANKRD50, PLEKHO1, ZXDB, MPST, UBR5, TNFSF12, ZNF219, COTL1, FUOM, SLC27A2, NKG7, OSGIN2, OPRPN, BOK, ZBTB18, ELP2, USE1, FAM91A1, NHERF2, OGN, FHL3, VWA1, BEX1, CYP27A1, HLA-A, LCN2, CCN5, ANKRD40, CEBPA, RUNDC3A, APOE, STC1, CELSR2, CD8B, UBXN2B, CXCR4, MT-ATP8, NME3, LIMD2, ALPL, MGAT4A, MDM2, PBX1, TRPT1, CHMP4C, RPL12, NCOA2, MAD2L1, RAB3IL1, PLAC9, KRT23, RAPGEF3, SPIRE1, PPP1R15A, GPR162, RASL11A, CSE1L, CDC27, ZNF217, CYP4Z1, MIIP, LRP2, MTA1, ICAM2, SLC1A1, ISYNA1, INSIG1, TRIM36, SLC15A3, INO80B, UBA7, TFPT, ACAP1, CD248, NEURL1, VAMP5, CIRBP, DUSP1, MXD4, COL1A1, PRAG1, C4B, PSMG3, ASAP2, GNS, COPZ2, RNF169, ATP8B1, PLA2G2A, AREG, IGSF21, NF1, DOHH, UBE4A, AOC3, CANX, BCL2, PPP1R13L, RENBP, PLEKHA4, FTL, C1orf115, DAPK3, UCN, MMP7, CIMAP1B, JAK3, PMF1, TBX3, UQCC3, CDC42EP2, APOD, CSAD, HLA-DQA2, STAB1, ALOX5, RPS3, VPS13B, PPP1R3D, SACK1D, CRIP2, CLOCK, KIF20A, FCRLB, SYCE1L, HIPK1, R3HCC1, LYL1, ANKRD65, FBLIM1, MPHOSPH9, SBNO1, C1QC, GPSM3, TMC8, CD2, MVB12A, SMG1, GUK1, MMP17, COL17A1, ARHGAP4, WAS, DOK2, PDE4B, VANGL1, BLTP3B, FAAP20, CCDC124, DACH1, TMEM97, LTN1, TUBB6, CD14, ATP13A3, SFRP1, NUP153, BOD1L1, RPL36, FKBP2, INF2, YIPF6, ITPR3, TRAPPC10, KCNJ3, LSP1, KANK3, KTN1, S100A11, ECRG4, CEP350, VPS13C, SERPINA6, SKIC3, RHOG, DMKN, KLK5, SPHK1, AP3M2, XPOT, HLA-DPB1, KRT17, ZNF787, UBQLN1, HLA-DRB1, ADAMTS10, PDLIM5, PGGHG, GAS2L1, RBM42, TRIR, SERPINI1, TRADD, PTBP3, NDN, NCF4, IDH3A, PFDN2, PEBP4, CTSD, CALHM6, CARD16, STAG2, LGR6, NOP53, ARHGEF12, TANC2, S1PR4, TCN1, CLEC3B, NDUFS7, ENHO, BMPR1B, BAD, CTSK, SEC24B, C1S, CX3CL1, FAM107A, BHLHE41, CARD11, SEC24D, LMBRD2, RAB7B, PCMTD2, VEGFB, CAV1, ALDH1A1, FAM20C, PLIN1, UCP2, VSIR, HSPD1, MED14, HTRA3, HSPA8, DSCC1, DTX2, SEPTIN3, REEP6, MIGA1, C11orf96, DMXL1, LRRCC1, JOSD2, ALDH16A1, HMG20B, PODNL1, DENND4C, TMEM121, RASAL3, LGR4, ARL6IP1, ACKR1, FERMT3, SECISBP2L, NUPR1, RPS6KB1, SURF2, IFI27L2, GLYATL2, CCL22, COL14A1, PIGR, BDH2, GJA4, BOLA1, PHC3, MACF1, MSC, PRR22, FAM174C, FKBP8, PER1, TRH, SCNN1G, GMFG, PLTP, IL6, LRP11, IER2, TSR3, TCIRG1, QTRT1, HDHD3, C1QA, NDRG2, SERF2, CACNG4, LIMS2, LTF, MBD3, IL7R, SH2D3C, ANXA3, RMND1, PARD6B, DHX40, IGFBP6, FAM110D, TAMALIN, RNF139, CTNND2, CCDC8, VPREB3, RAB39B, SSC5D, ATAD2, TNFRSF14, RPLP2, AGTRAP, SELPLG, NCAPG, DIRAS3, PRRX2, SESTD1, EGR2, GBP2, EAF1, EFS, CDH1, USP34, SHFL, CXCL14, MIER3, HIC1, EXOC2, BLTP2, SCAND1, OLFM2, RPLP1, UHMK1, RHOBTB3, ABHD17A, EGR3, CST4, TPRN, ASS1, JUND, MCM10, PLPBP, MRPS30, COL6A1, IGSF9, TFEB, GPD1, DES, NKAIN1, FST, RB1CC1, CADM4, CCNO, IQANK1, MUCL1, NFKB2, KLK11, INKA1, PPM1D, LGALS3, TPD52, RAC2, CD1C, NET1, CCL2, CPB1, ACADVL, TPM2, EP300, H2AC13, TRAPPC8, MAP4K1, ARHGEF1, FAU, GIMAP7, BBLN, HSP90AB1, BUB1B, ARL2, MKI67, EMILIN1, MIB2, KRT6B, THSD4, ZBED6, KLHL11, CYBA, IL27RA, CHI3L1, TMEM150C, TNFRSF18, ANXA1, ASXL2, STAU2, PPP1R1B, CLSTN2, SPON2, PPIC, LAMB3, RPL37A, PLVAP, CILP2, WWP1, NPEPPS, TMPRSS3, RPL18A, PNPLA2, AHCYL2, SCRN1, JUN, PODN, CRAT, C12orf57, BATF, LRRC26, CLPSL2, CDK17, RBP4, CAPN8, RPS2, SCARF2, FBLN5, SMC4, BBC3, COMP, MDFI, RGCC, LRATD2, PTGDS, NOSTRIN, SPOPL, CAVIN1, MTFR1, KAT6B, CCDC88B, VANGL2, CFAP410, TWF1, CAND1, PLK3, IL17RE, TREM2, ID1, F10, FASTK, GLDC, YWHAZ, SUSD3, ANTKMT, MYH11, ARHGAP40, F3, TRIP6, SUSD2, OSR1, NOCT, FOLR2, ATP2A2, CLDN5, WNT3, SPAG1, PIP, FXYD5, ASCL1, CCL19, SELL, NRN1, PHF20L1, TXNRD1, BRCA1, ACADS, ZFP36L1, VPS35, ARHGDIB, CPT1A, M6PR, TYROBP, B3GALT9, NUBP2, UBALD1, IFITM2, DCPH1, TEAD1, CNNM4, CCDC102A, CFAP97, SPAG9, MRGPRF, CXCL13, GLRB, CCL21, PLA2G12A, CCDC117, DNAJC17, EDN1, CST6, PNPO, BGN, FSCN1, AKAP11, ZNF468, SLC38A1, MICOS13, RAMP3, TMEM160, HIGD2A, SPI1, EFEMP2, NAA38, TSPAN4, PDLIM4, MT1X, NRCAM, HSF4, DYNC1LI2, TBC1D14, TMEM119, ZBTB10, CCDC61, FRZB, OAS3, UBXN7, CPNE7, RHOV, SLC25A29, CAPRIN1, GADD45G, PACSIN3, COL16A1, SCGB3A1, UTP23, INTS2, HLA-DQB1, HCST, ZAP70, ESPN, RNASE6, N4BP2, SNCG, ANLN, H2AC11, NBL1, PYDC1, CYP4X1, HSP90AA1, SPTY2D1, ISOC1, RNF213, F7, DPP7, CASP1, CST9, NSD3, RGS2, PTPN13, IGLL5, UBE2E3, CD6, CFI, KIF4A, GAMT, RPS28, OCLN, LCAT, CENPF, RBP5, SERPINF2, CLTB, HSPA9, OBP2A, TFAP2B, VASN, ARHGAP30, PIP4K2C, MYL9, SH2D4A, WDFY3, DEPP1, HAAO, PHYHD1, ZNF623, RPL34, HLTF, CILK1, LRRC58, SCD, PTPN11, NAPRT, RAMP2, DPM3, SCGB1D2, MBOAT1, SQLE, NUPR2, HYAL2, CTXN1, MMP3, TRAPPC11, AMFR, LAMTOR2, TFF1, UBXN1, ATP9A, BRF2, NGFR, VCPIP1, MOB2, HOOK1, CANT1, ERLIN2, IGF2, SDAD1, RNASET2, ZNF92, IREB2, DTNA, RARRES1, TOM1L1, S100A4, ZFP36L2, SSBP4, GZMA, MAPK8IP2, GLIPR2, ITGB1, TMTC3, S100A14, ANKS3, ROCK1, FMNL1, DOCK7, RPL13, FCER1A, CDC6, ITGB2, NUDT1, CEBPB, CD151, MARVELD2, SLC16A6, TIMP1, SELENOO, USP32, TMEM37, ZFAND2B, TMUB1, C1orf116, BACE2, ZNF688, TMEM181, RPL35, CCDC3, BCL2L12, HSPA13, ABHD2, NKD2, FOS, P2RY11, SLC5A1, CIDEA, RILPL2, GZMH, TWF2, S100A13, BLOC1S1, ELOVL6, PLIN4, KLF4, GDAP1, PCOLCE, SLC5A3, NEBL, PTN, TSSC4, PAPLN, ELN, YJU2B, RMND5A, CLEC14A, SLC27A1, U2AF1L4, MYT1, RBP1, INMT, VAPB, QSER1, SNAP25, ACER2, HLA-DPA1, MAP9, BPTF, PSTPIP1, MRPL41, FBXL15, FHL1, MYBPC1, RPS19BP1, POLR2B, AEBP1, AFF3, ARL4D, NDUFB7, RIF1, ATP6V1C1, BRIP1, SOD3, PTK2, ATF3, CCNA2, CCDC47, COMMD6, TSPAN7, HCLS1, NHLRC4, BAG4, SPEF1, NRGN, DRAP1, UBTD1, SLC25A6, GPRC5A, NCOR2, CXCR3, SMG8, AURKAIP1, TBC1D9, SAA2-SAA4, ESR1, SERINC3, ACTG2, CRACR2B, PBRM1, ACSL3, IRF7, AP3M1, PHPT1, BDP1, ITM2C, BRAF, ALDH5A1, ZNF609, PBXIP1, PITX1, SLX9, WASHC5, CPNE3, ECT2, GNL3L, IGFBP7, ANKRD17, PLEKHF1, SEZ6L, LMTK2, KIF3B, CHIT1, LRRC75B, NR4A1, CMTM3, TOB1, COL8A2, MAOB, PPAT, AVL9, IL32, PEX16, S100A8, EFR3A, MELK, PDS5A, SLC66A2, EFNA3, PTPN1, WDR47, PAQR6, RERG, VIM, GPR183, RPL27A, ARFGEF3, HLA-DQA1, COX4I1, AGER, AQP1, TSTD1, PGLS, SIX5, FADS1, ASH2L, RAD21, CAVIN2, CD99, NEMP1, PLEKHF2, ACY3, APPBP2, TAGLN, PROM1, KIF21A, LOXL1, HSPA4L, PNKD, NFKBIZ, JPH1, AQP3, PPP1R1A, HLA-DMA, PHLDA3, APOC1, WDR86, ZNF503, PPP2R2C, CEP55, CCS, JCHAIN, CD3E, POMK, CERS6, SEC23B, PET100, ITCH, ZNF524, TOPBP1, CTSW, PRDX5, PAXX, CPLX2, ACACA, GADD45GIP1, PXDC1, TMEM88, ISLR, GRHL2, HLA-DMB, FLNB, RPL37, PNMT, SKIL, LSM7, PRF1, PYCARD, TNFRSF25, TMSB10, PFN2, NDUFA11, HMGCR, SLC38A2, RNF166, HSPB8, TNNI2, TMEM184C, SART1, CDK12, GZMM, DCAF1, SYT13, SFXN1, COX6C, FBLN1, ECH1, SOX17, NUSAP1, SCRN2, DNAJC14, AURKA, COL6A2, NPNT, CALML5, SCO2, HACD2, REX1BD, ADCY1, MSI2, NCOA3, GASK1B, TPSB2, PRC1, ZHX1, NIPA1, CEACAM5, RTN1, WFDC2, FMO2, ID3, LEP, PRELID3B, S100A1, IRF3, KRT16, TEDC1, CLDN8, RELB, DCK, HACD3, DHFR, CCN3, RPS10, TNS4, NAA15, LIPE, NCOA6, PCP2, ADM5, CXCL2, PRIM1, NHERF1, SELP, NRIP1, CPD, COL9A2, SELENOM, SOCS1, RNF183, DIO1, TAX1BP3, SMC3, ANKRD46, ALDH2, GOLGA4, SERPINF1, PTPRN2, MED13, IDUA, CNN1, TMEM91, MRPL28, LY86, CROCC, RPS19, CD2AP, TBKBP1, PDGFRL, IRX2, TASOR2, CCDC80, CGA, ECHDC2, RPS6, OSBPL8, RECQL, CKAP5, EDN2, SFRP2, WDR13, ACTA2, USP1, PADI2, SIVA1, TMEM273, AQP5, GNG11, CSNK1A1, MTDH, RPL18, S100A7, CCN1, UNC13D, EIF3G, MAPK11, RET, CCDC85B, BIRC6, MXRA8, FHIP2B, HLA-E, ADNP, ZNF776, DIP2B, IRX1, IL4I1, AFDN, IL3RA, MAP3K6, CIDEC, TMEM209, RFC1, SIRT6, IL33, STRN3, SLC40A1, ARFGEF1, NENF, CNN2, NCAPG2, EFNA4, RUNX3, LRBA, BAMBI, GSN, MEOX1, IFITM3, KRT81, SLC30A9, FOLR1, ATP5F1D, GFUS, APOL1, GSE1, TIMM13, SOX18, BIN1, S100A9, POLA1, CBR3, C1QTNF1, ABCD3, SFRP4, GPR132, TRPS1, ICAM1, SERPING1, RHOT2, TELO2, C3, CDKN1C, SASH3, NCKAP1, ADAM15, SPRY1, HLA-DRB5, HOMER3, LMNA, HDGFL2, ZNF296, NOXA1, NTN4, TSPO, PSMB8, HK2, FAM199X, RPS15, SPNS2, NDUFA13, TIPE2, RAB11FIP1, SMCO4, AGO2, BLTP3A, CD40, USO1, MFNG, RGS10, APC, RBPMS, CORO1A, DUSP23, RRM2, PIK3CB, MFAP4, PSMB10, TNFRSF1B, ZNF358, KIF1B, TMEM145, MGMT, USP9X, MYO6, EHBP1L1, S100A6, OPA1, SORD, NUP205, CSNK1G3, DCAF7, CLEC2B, DNAJA4, ATXN7L3B, CHRD, GYPC, LBP, TRAM1, NUP155, CENPE, FAM111B, INSYN2A, VIRMA, EPB41, ASH1L, CSTA, DEGS2, ENOPH1, SSNA1, KRT7, SDC1, EGFL7

Column: 432_2023_5423_MOESM4_ESM.xlsx-Sheet1-Supplementary_Table_3_Differentially_expressed_genes_between_high-risk_and_low-risk_groups
Caption: Supplementary file4 (XLSX 41 KB)
Genes (274): UBXN11, FGD3, MAOB, HCST, C12orf57, GLYATL2, NOXA1, CLIC6, FOXM1, PLCH1, SELENOM, CENPF, MRPL41, HBB, HPN, AGR2, SMIM22, CPLX1, ZG16B, ADH1B, CCL21, CBX2, PHPT1, SLC44A4, TUBA3D, RPS9, GPD1, IFITM2, GAS6, CIDEC, PYDC1, CFB, QDPR, MFAP4, CRACR2B, MMP1, WNK4, GATA3, AGR3, ZNF428, ARHGAP11A, SEMA3G, FAM111B, EGR1, KLF2, CLEC11A, RACGAP1, PCP2, TOP2A, STC2, ERCC6L, KRT14, AGTR1, IER2, PGR, SCGB2A2, SMOC2, CDC6, EXO1, ECT2, ELF5, TFF3, DEGS2, SLC49A3, ZNF703, AREG, RPS28, BUB1B, ACKR1, SQLE, PLAAT4, PRKDC, PLIN1, FCGBP, THBS4, KIF12, COL16A1, CHRD, PLK1, DNAJC12, TMED7, RPL28, MCM10, PTPRT, WFDC2, ADAMTS15, BCAM, BIRC5, RAI2, PLAT, IGFBP6, ATAD2, RAMP2, GADD45G, RPS15, TPRG1, C16orf89, KIF4A, COX7A1, PLIN4, FABP4, AURKA, RASD1, G0S2, CLEC3B, CXCL14, ADGRG6, CLDN5, KIF14, LTB, BCL2, CNOT1, CDCA8, NAT1, DPP7, SLC7A5, TPX2, KPNA2, FOS, CRISP3, CYBRD1, RPLP1, H4C8, SACK1D, SERPINA11, SCUBE2, NBL1, CCDC85B, MCM4, ADAM9, RPL36, NME3, PRAME, NXNL2, NGFR, KIF20A, LRG1, DEPDC1, PI16, CST3, ESR1, PDZK1, TPM2, LAPTM4B, C4B, DPT, SAA1, CAPN8, ASPM, SHC2, CD24, EVL, CCDC74A, P3H3, PLAC9, TFRC, TNFSF12, GALNT3, AQP1, SPDEF, CDC42EP5, DUSP1, RAMP3, BBC3, DNALI1, SCD, GP2, PIP, MED1, REEP6, PADI2, TPSB2, INAVA, ZMYND10, ATP5F1D, FOSB, RPL18, CP, SCGB1D2, CCNA2, NPY1R, RRM2, CEP55, ELN, MZT2A, C19orf33, TSPAN1, SEMA3B, NPDC1, ZNF358, SHROOM1, TNFRSF14, CIMAP1B, TFF1, ANTKMT, BATF, HIF1A, MZT2B, CITED4, SUSD3, CASP14, SCRN2, JUND, MYBL2, HSPB6, GAMT, TFAP2B, LOXL1, BTG2, FCER1A, MAPT, JUNB, CHAD, LIPE, TTK, PHYHD1, MELK, COL17A1, NOP53, IGFBP2, PGK1, CYP4Z1, UBE2C, CCL19, PTGDS, SCGB3A1, CDH1, FADS2, ALKBH7, MLPH, LTF, KCNE4, BUB1, PALM, CEBPD, APOOL, SEC14L2, CFD, EVA1B, IGFBP4, KIF21A, NOSTRIN, C7, ANKRD30A, INAFM1, TTC36, PYCARD, ZNF219, TPSAB1, EGFL7, PRR11, FKBP2, CA12, MKI67, FBP1, PSAT1, ZFP36, NCCRP1, S100A9, S100A8, TMPRSS3, NTN4, DLGAP5, CIRBP, ARID5A, SRARP, PEX11G, GFRA1, CENPE, NCAPG, PGGHG, SMC4, ANLN, POMK
